Source: Rummagene, which extracts columns of genes from supplementary tables. Genes are given as human symbols even where the study used another organism, and not in the table's order.

Genes (7): ATP5PF, CD1A, CD1D, F2, F3, F5, F7
Column: ijerph-19-00847.nxml--Unnamed_1
Caption: of two benzene metabolites and noncancer HQs of different sampling sites are shown in **Table 4**  Noncancer risk (HQ) of sampling sites in residential and factory areasR1R2R3R4F1F2F3F4F5F6F7

Paper: PMC8775548
